Paper: PMC4383602
Gene lists read by software from the paper's tables and supplementary files (Rummagene). Names were converted to human gene symbols, whatever the organism studied; row order is not kept.

Column: pone.0123054.s006.doc-0-Target_Gene_Symbol
Caption: prediction algorithms suggest that miR-181b targets several other key factors involved in wound healing (**S4 Table**)  Select in silico predicted miR-181b targets involved in fibrosis and wound healing using TargetScan [38].(DOC)  Click here for additional data file
Genes (14): HSP90B1, SIRT1, IL2, TGFBR1, TIMP3, TGFBRAP1, PLAU, BMP3, VCAN, SMAD7, TGFBR2, FGFR3, IL1A, SMAD2
